Paper: PMC5984358
Source: Rummagene, which extracts columns of genes from supplementary tables. Genes are given as human symbols even where the study used another organism, and not in the table's order.

Column: 13046_2018_Article_778.nxml--Genename
Caption: pathway analysis of one large-sample lung cancer datasets-GSE43580 and found that the expression of **1**  Positive percentage of desmosomal gene expression between ADC and SCCADCHIGHDSC1DSG1DSC2JUPDSPPKP1DSC3DSG3
Genes (8): DSC1, DSC2, DSC3, DSG1, DSG3, DSP, JUP, PKP1
